Paper: PMC5658794
Gene lists read by software from the paper's tables and supplementary files (Rummagene). Names were converted to human gene symbols, whatever the organism studied; row order is not kept.

Column: v1.xml-Table_1-PROTEIN
Genes (14): ADGRV1 CDH23 PTPRQ MYO3A RDX PCDH15 TMC1 TMIE ESPN WHRN LHFPL5 TPRN TRIOBP STRC

Column: v1.xml-Table_1-HUMAN_DEAFNESS
Genes (13): USH2A TRIOBP MYO15A STRC MYO3A ADGRV1 PTPRQ RDX USH1G CLRN1 ESPN TPRN LHFPL5
